Gene lists read by software from the paper's tables and supplementary files (Rummagene). Names were converted to human gene symbols, whatever the organism studied; row order is not kept.

Genes (15): ACP5, APOC1, APOC2, CEMIP, COL1A1, DQX1, GREM1, HMOX1, HOXA5, MMP13, PLA2G7, RGS1, SDS, SLC16A10, SPP1
Column: v1.xml-Table_1-Significantly_upregulated_genes_with_the_highest_fold_change

Paper: PMC5001931
